Paper: PMC3572007 (part 2 of 2)
Source: Rummagene, which extracts columns of genes from supplementary tables. Genes are given as human symbols even where the study used another organism, and not in the table's order.

Column: pone.0056334.s007.xls-Ago3-Gene_Symbol
Genes (416): AARS1, ABCA1, ABL1, ABO, ACP1, ACSL3, ACTN1, ACVR1B, ACVR2B, ADAM17, ADCY9, ADI1, ADRB2, ALAS1, AMPD2, ANPEP, AP2S1, APOE, ARFGAP1, ARFGAP2, ARHGDIA, ARHGEF2, ARPC1B, ASAH1, ASS1, ATP2A2, ATP2A3, ATP2B4, ATP5F1D, ATP5MC1, ATP5ME, ATP5MF, ATP5PO, ATP6V0A1, ATP6V0B, ATP6V0C, ATP6V0E1, ATP6V1E1, AURKA, BCL2, BID, BIRC2, BNIP1, CACNG4, CALM1, CAMKK2, CANT1, CAPN1, CARD8, CASP8, CCL5, CCND3, CCNE1, CD3D, CD4, CD40, CD82, CDC25A, CDC27, CDC34, CDC5L, CDC6, CDIPT, CES2, CFL1, CHERP, CHKA, CHMP4A, CHRNB2, CHST12, CHSY1, CISH, CLDN15, CLTA, CLTB, CNOT1, CNOT2, CNOT9, COL1A1, COL4A2, COLGALT1, COQ3, CORO1A, COX10, COX5B, CRAT, CRY1, CRY2, CSK, CSNK1D, CSNK1E, CSNK1G2, CSNK2A1, CTBP1, CTSH, CTSW, CXCR4, CYB5R3, CYP1B1, DAXX, DBT, DDB1, DDX23, DGKD, DGKZ, DGUOK, DIAPH1, DNAJB12, DNASE2, DNMT1, DNMT3B, DPAGT1, DUSP2, DUSP6, DUT, DVL1, E2F1, E2F3, E2F4, EBP, EFNA3, EGLN2, EGR1, EHD1, EI24, EIF2AK2, EIF4E2, EIF4EBP1, ENGASE, ERCC5, EXOC3, EXOC7, EXOSC7, EXOSC9, EZR, F3, FARSA, FEN1, FOLR1, FOSL1, FZR1, GAB2, GADD45B, GALNT11, GALR3, GANAB, GFPT1, GGA1, GGT1, GIT1, GNA15, GNS, GOSR1, GPAA1, GRK2, GRK6, GSK3A, GSS, GTF2H3, GTSE1, H2AX, H2AZ2, HGS, HLA-G, HMBS, HMGB1, HRH3, HSD17B7, HSP90AA1, HSP90B1, HSPA1A, HSPBP1, HSPG2, HSPH1, HYOU1, ICAM3, ICOSLG, IDH1, IFITM1, IFNAR2, IGF2R, IL17RA, ILK, IMPDH1, INPP5A, INPP5B, INPP5D, INSR, IRF3, IRF9, IRS2, ITGA5, ITPK1, JAK1, JUND, JUP, KARS1, KDSR, KEAP1, KLHL9, KMT5B, KRAS, LAMP1, LARS1, LDLR, LMAN2, LMNA, LPCAT1, LPCAT4, LSM4, LSM5, LYPLA2, M6PR, MAN1B1, MAP2K3, MAPKAPK2, MAPKAPK3, MAT2A, MAX, MBD4, MCAT, MCM4, MCM5, ME1, MGAT2, MGRN1, MICB, MIF, MKNK1, MMP14, MMP9, MRC2, MSMO1, MSN, MUTYH, MVB12B, MVK, MYH9, NBN, NCK2, NCOR2, NDUFA2, NDUFA5, NDUFA7, NDUFB8, NDUFS8, NDUFV1, NFKBIA, NFKBIE, NFYC, NLRX1, NME4, NSD2, OGG1, ORC4, ORC6, OS9, PAK2, PAX8, PDE4A, PDE4C, PDIA4, PDPK1, PDXK, PECAM1, PEX14, PGF, PI4KB, PIDD1, PIK3C2B, PIK3CD, PIP4K2C, PKMYT1, PLCB3, PLEKHO2, POLD2, POLR1B, POLR1C, POLR2A, POLR2G, PPIH, PPP1R12A, PPP2R5A, PPP2R5D, PPP3CA, PRDM4, PRF1, PRG2, PRKAR2A, PRKCSH, PRPF19, PRPF40A, PRPF6, PRUNE1, PSMC2, PSME2, PSMF1, PTCRA, PTGER1, PTPN6, PTPRC, PYCARD, RAB11FIP2, RAB5B, RAB7A, RAC1, RAD23A, RALA, RARA, RASGRP2, RBM25, RBPJ, RDH11, RET, RFC1, RFK, RHOD, RHOG, RNF125, RNF41, RO60, RPIA, RPL12, RPL13, RPL24, RPL28, RPL35, RPL35A, RPL37A, RPL38, RPL39, RPLP2, RPN2, RPS10, RPS21, RPS28, RPS6, RPS6KA1, RPS6KA4, RRBP1, RRM1, SART1, SDHA, SEC24C, SEC62, SELPLG, SEMA4C, SETD1B, SETD2, SF3A1, SF3A2, SF3B1, SF3B3, SF3B4, SFN, SHMT2, SIL1, SKIC2, SKP2, SLC9A6, SNRNP200, SNRNP70, SNRPA, SNRPB, SNRPF, SNRPG, SNU13, SORD, SPCS3, SPHK2, SPN, ST3GAL2, STAG2, STAT1, STAT5A, STAT6, STIP1, STRADA, STUB1, SUV39H1, TAF11, TAF4, TAF5, TAF6, TAOK1, TAOK2, TAPBP, TBL1X, TCF7, TFAM, THOC2, TJAP1, TPP1, TRA2B, TSC1, TTK, TUBA4A, TUBB6, TYK2, U2AF2, UBE2I, UBE2O, UBE3A, UBE4B, UBOX5, UBQLN4, UNG, VAPA, VCP, VPS37C, WARS1, WAS, WNT6, WWP2, YES1, YWHAB

Column: pone.0056334.s007.xls-Ago4-Gene_Symbol
Genes (702): AARS1, ABL1, ACACA, ACACB, ACADVL, ACOT7, ACP1, ACSL3, ACTB, ACTN1, ACVR1B, ACVR2B, ACYP1, ADA, ADAM17, ADAR, ADCY9, ADI1, ADO, ADPGK, ADSL, AK2, ALAS1, ALDH2, ALDOA, ALG8, AMPD2, ANPEP, AP2B1, AP2S1, AP3D1, AP3S2, APOE, APRT, ARAF, ARF6, ARFGAP1, ARFGAP2, ARHGDIA, ARHGEF2, ARHGEF6, ARPC1B, ARPC2, ARPC4, ASAH1, ASS1, ATF2, ATIC, ATP2A2, ATP2A3, ATP2B4, ATP5F1D, ATP5F1E, ATP5MC1, ATP5ME, ATP5MF, ATP5MG, ATP5PO, ATP6V0A1, ATP6V0B, ATP6V0C, ATP6V0D1, ATP6V1E1, AURKA, B3GAT3, B4GALT3, B4GALT5, BCL2, BCL2L1, BID, BIRC2, BIRC5, BLM, BNIP1, BUB1B, BUD23, BUD31, CAB39, CACNG4, CACYBP, CALM1, CALM3, CAMKK2, CANT1, CAPN1, CARD8, CARS1, CARS2, CASP8, CCL5, CCND3, CCNE1, CD3D, CD47, CDC16, CDC20, CDC25A, CDC27, CDC34, CDC5L, CDC6, CDIPT, CDK4, CERK, CES2, CFL1, CHERP, CHKA, CHMP4A, CHMP5, CHPF2, CHRNB2, CHST12, CHSY1, CISH, CLDN15, CLTA, CLTB, CNOT1, CNOT2, CNOT4, CNOT7, CNOT9, COASY, COL1A1, COL4A2, COLGALT1, COMT, COQ3, CORO1A, COX10, COX5B, COX6A1, COX6B1, COX7A2, COX8A, CPT1A, CPT2, CRY1, CSK, CSNK1D, CSNK1E, CSNK1G2, CSNK2A1, CTBP1, CTBP2, CTSA, CTSB, CTSH, CTSW, CUL5, CXCR4, CYB5R3, CYBA, CYFIP1, CYP1B1, DAXX, DBT, DCLRE1C, DCP1A, DCTN2, DDB1, DDX23, DGKD, DGKZ, DGUOK, DHCR7, DIAPH1, DNAH3, DNAJB12, DNASE2, DNMT1, DNMT3B, DPAGT1, DUSP2, DUSP6, DUT, DVL1, DVL2, DYNC1H1, E2F1, E2F3, E2F4, EBP, ECH1, ECHS1, ECSIT, EDC4, EGLN2, EGR1, EHD1, EHMT2, EI24, EIF2AK2, EIF2S1, EIF4E2, EIF4EBP1, EIF4G3, ELK1, ELMO1, ELOB, EMD, ENDOG, ENGASE, ENTPD4, ERCC1, ERCC5, EXOC3, EXOC7, EXOSC4, EXOSC7, EXOSC8, EXOSC9, EZR, F3, FAR2, FARS2, FARSA, FAU, FEN1, FLAD1, FLNB, FLOT2, FOLR1, FOXO3, FZR1, GAB2, GABARAP, GADD45B, GALNT11, GALNT2, GANAB, GCDH, GFUS, GGA1, GGA2, GGPS1, GGT1, GIT1, GIT2, GNA12, GNA15, GNB2, GNS, GOSR1, GOT1, GOT2, GPAA1, GRB2, GRK6, GSK3A, GSN, GSS, GSTP1, GTF2H3, GTF2H5, GTF2IRD1, GTSE1, H2AX, H2AZ2, H2BC12, H4C3, HARS1, HARS2, HDAC1, HDC, HEXA, HGS, HIBCH, HLA-C, HLA-E, HLA-G, HMBS, HMGB1, HMGCL, HMMR, HRAS, HSD17B10, HSD17B7, HSP90B1, HSPBP1, HSPG2, HSPH1, HTR4, HUWE1, HYOU1, ICAM3, ICOSLG, IDH2, IDH3B, IDH3G, IDS, IFITM1, IFNGR1, IFT57, IGF2R, IKBKG, IL17RA, ILK, IMPDH1, INPP5A, INPP5B, INPP5D, INSR, IQGAP1, IRAK1, IRF3, IRF7, IRF9, IRS1, IRS2, ISG15, ITGB2, ITPA, ITPK1, JAK1, JUN, JUND, KARS1, KAT2A, KDSR, KEAP1, KLHL9, KMT5B, KRAS, KRT18, LAMP1, LAMTOR3, LAPTM5, LARS1, LIG1, LMAN2, LMNA, LPCAT1, LPCAT4, LSM2, LSM3, LSM4, LSM5, LSM7, LYPLA2, LYZ, MAN1B1, MAN2A2, MAN2B1, MAP2K3, MAP3K11, MAP3K3, MAP3K4, MAP4K4, MAPKAPK2, MAPKAPK3, MAT2A, MAX, MBD4, MBOAT7, MCAT, MCM2, MCM4, MCM5, MCM6, MDH2, ME1, MGAT2, MGRN1, MICB, MIF, MKNK1, MKNK2, MLST8, MMP9, MRC2, MSMO1, MSN, MUTYH, MVB12B, MVK, MYH9, MYL6B, NADK, NBN, NCK2, NCKAP1L, NCOR2, NDUFA2, NDUFA3, NDUFA5, NDUFA6, NDUFA7, NDUFA9, NDUFAB1, NDUFB1, NDUFB2, NDUFB7, NDUFB8, NDUFC1, NDUFS3, NDUFS5, NDUFS7, NDUFS8, NDUFV1, NFKBIA, NFKBIE, NFYC, NLRX1, NME4, NPLOC4, NRF1, NSD2, NSFL1C, OGG1, ORC4, ORC5, ORC6, OS9, P4HB, PAK2, PANK2, PANK4, PAPOLG, PARN, PAX8, PCNA, PDE4A, PDE4C, PDE4D, PDE6D, PDIA4, PDPK1, PDXK, PECAM1, PEX14, PEX16, PGF, PGLS, PGS1, PI4KB, PIAS1, PIDD1, PIGG, PIK3CB, PIK3CD, PIP4K2B, PKMYT1, PLCB3, PLCG2, PLEKHO2, POLB, POLD1, POLD2, POLE, POLR1B, POLR1C, POLR1D, POLR2A, POLR2C, POLR2F, POLR2G, POLR2H, POLR2I, POLR2J, POLR2L, POMP, PPIH, PPP1CA, PPP1R12A, PPP2R5A, PPP2R5D, PPP3CA, PPT2, PRDM4, PRDX6, PRF1, PRG2, PRKAR2A, PRKCB, PRKCSH, PRPF19, PRPF31, PRPF4, PRPF40A, PRPF6, PRPF8, PRPS1, PRUNE1, PSEN1, PSMB1, PSMB10, PSMB2, PSMB3, PSMB8, PSMC2, PSMD13, PSME2, PSMF1, PSPH, PTGER1, PTGER4, PTPN11, PTPN6, PTPN7, PTPRN2, PYCARD, PYCR1, QDPR, RAB13, RAB5B, RAB7A, RAC1, RAD23A, RAD51, RALA, RARA, RASGRP2, RASSF1, RBM22, RBM25, RBM8A, RBPJ, RBX1, RET, RFC1, RFC5, RFK, RHOD, RHOG, RNASEH2A, RNF125, RNF41, RNF5, RO60, RPA3, RPIA, RPL12, RPL13, RPL13A, RPL14, RPL18, RPL19, RPL23A, RPL24, RPL26L1, RPL27, RPL28, RPL29, RPL31, RPL32, RPL35, RPL35A, RPL36, RPL37A, RPL38, RPL39, RPLP0, RPLP1, RPLP2, RPN1, RPN2, RPS10, RPS15, RPS19, RPS20, RPS21, RPS28, RPS4X, RPS6, RPS6KA1, RPS6KA4, RPS7, RRBP1, RUVBL1, RXRA, SAE1, SART1, SDC4, SDHA, SEC24C, SEC31A, SEC61A1, SEC62, SELPLG, SEMA4C, SETD1B, SETD2, SF3A1, SF3A2, SF3B1, SF3B2, SF3B3, SF3B4, SF3B5, SH2B2, SH3BP2, SHC1, SHMT2, SIL1, SKIC2, SKP1, SKP2, SLC25A6, SLC9A6, SMAD2, SMAD3, SNAP23, SNAP29, SNRNP200, SNRNP70, SNRPA, SNRPB, SNRPB2, SNRPC, SNRPD3, SNRPG, SNU13, SORD, SPCS3, SPHK2, SPN, SPR, SPTAN1, SRF, SRM, SSR4, ST3GAL2, ST3GAL6, STAG1, STAG2, STAT1, STAT5A, STAT5B, STAT6, STIP1, STRADA, STUB1, STX8, SUV39H1, SYMPK, TAF11, TAF4, TAF5, TAF6, TALDO1, TAOK1, TAP1, TAPBP, TBL1X, TCIRG1, TDG, TECR, TFAM, TFRC, THOC2, TJAP1, TNFAIP3, TOMM40, TPP1, TRA2B, TRAF4, TSC1, TSG101, TTK, TUBA1B, TUBA3D, TUBA4A, TUBB, TUBB4B, TUBB6, TXNL4A, TYK2, U2AF2, UBA1, UBA52, UBE2B, UBE2G1, UBE2I, UBE2L3, UBE2L6, UBE2O, UBE2Z, UBE3A, UBE3B, UBOX5, UMPS, UNG, UQCRB, UQCRQ, UROD, USE1, VAPA, VARS1, VCP, VDAC3, VPS37B, VPS37C, VPS4A, VTI1B, WARS1, WAS, WWP2, YARS1, YKT6, YWHAB

Column: pone.0056334.s007.xls-total-Gene_Symbol
Genes (1227): AARS1, ABCA1, ABCB7, ABCC1, ABL1, ACAA1, ACACA, ACADM, ACADVL, ACAP2, ACAT1, ACLY, ACO1, ACP1, ACSL1, ACSL3, ACTB, ACTG1, ACTN1, ACVR1B, ACYP1, ADA, ADAM17, ADAR, ADCY7, ADCY9, ADH5, ADI1, ADIPOR1, ADIPOR2, ADK, ADO, ADPGK, ADSL, AHCY, AHCYL1, AK2, AKR1A1, AKR1B1, ALAS1, ALCAM, ALDH18A1, ALDH2, ALDH3A2, ALDH5A1, ALDH9A1, ALDOA, ALG5, ALG8, AMD1, AMPD2, ANAPC1, ANAPC10, ANAPC13, ANPEP, AP2B1, AP2S1, AP3D1, AP3S1, AP3S2, APEX1, APIP, APRT, AQR, ARAP2, ARF1, ARHGDIB, ARHGEF2, ARHGEF6, ARHGEF7, ARPC1B, ARPC2, ARPC3, ARPC4, ARPC5, ARPC5L, ASAH1, ASNS, ASS1, ATF2, ATF4, ATG12, ATG3, ATG5, ATIC, ATM, ATP1A1, ATP1B3, ATP2A2, ATP2A3, ATP2B1, ATP2B4, ATP5F1A, ATP5F1B, ATP5F1C, ATP5F1D, ATP5F1E, ATP5MC1, ATP5MC2, ATP5MC3, ATP5ME, ATP5MF, ATP5MG, ATP5PB, ATP5PD, ATP5PF, ATP5PO, ATP6V0B, ATP6V0C, ATP6V0D1, ATP6V0E1, ATP6V1A, ATP6V1E1, ATP6V1F, ATP6V1G1, ATR, AUH, AURKA, B2M, B4GALT5, BAG1, BCAP31, BCAS2, BCL2, BECN1, BID, BIRC2, BIRC5, BLM, BRCA1, BUB1, BUB1B, BUB3, BUD23, BUD31, C1D, CA2, CAB39, CACNG4, CACYBP, CAD, CALM1, CALR, CAMK2G, CAMKK2, CANT1, CANX, CAPN2, CARD9, CARS1, CASP8, CAT, CCL5, CCNA2, CCNB1, CCNB2, CCND2, CCND3, CCNG1, CCNH, CD164, CD33, CD3D, CD44, CD46, CD47, CD55, CD63, CD81, CD9, CD99, CDC16, CDC20, CDC23, CDC25A, CDC25B, CDC27, CDC5L, CDC7, CDIPT, CDK2, CDK4, CDK7, CDKN1B, CERK, CETN2, CFL1, CFLAR, CHERP, CHKA, CHMP2A, CHMP4A, CHMP5, CHPF2, CHPT1, CHST12, CHSY1, CHUK, CKS1B, CLTA, CLTC, CMPK1, CNOT1, CNOT2, CNOT7, CNOT8, CNOT9, COASY, COL4A2, COLGALT1, COMT, CORO1A, COX11, COX17, COX4I1, COX5A, COX5B, COX6A1, COX6B1, COX6C, COX7A2, COX7A2L, COX7B, COX7C, COX8A, COXFA4, CPOX, CPT1A, CREB3L2, CRKL, CRY1, CS, CSGALNACT2, CSK, CSNK1A1, CSNK1D, CSNK1G2, CSNK2A1, CSNK2A2, CSNK2B, CTBP1, CTBP2, CTNNA1, CTNNB1, CTSA, CTSB, CTSC, CTSG, CTSH, CTSW, CUL1, CUL3, CUL4A, CUL4B, CUL5, CXCR4, CYB5R3, CYBA, CYC1, CYCS, CYFIP1, CYP1B1, CYP51A1, DAD1, DAG1, DARS1, DBF4, DBI, DBT, DCK, DCP2, DCPS, DCTD, DCTN2, DCTN6, DCXR, DDIT4, DDOST, DDX23, DDX3X, DDX42, DDX46, DDX5, DEGS1, DERA, DGKD, DGUOK, DHCR24, DHFR, DHX15, DIAPH1, DIAPH2, DLAT, DLD, DNAJA1, DNAJA2, DNMT1, DNMT3B, DOCK2, DPM1, DSG2, DUSP6, DUSP7, DUT, DYNC1H1, DYNC1I2, DYNLL1, E2F1, E2F3, E2F4, EBP, ECH1, ECHS1, ECI2, EDC4, EDEM1, EI24, EIF2AK1, EIF2AK2, EIF2S1, EIF3E, EIF4A3, EIF4B, EIF4E, EIF4E2, EIF4EBP1, EIF4G1, EIF4G2, ELOB, ELOC, ELOVL5, ENO1, ENOPH1, ENTPD4, EPRS1, ERBIN, ERCC5, ERP29, ESPL1, EXOC3, EXOC7, EXOSC5, EXOSC7, EXOSC8, EXOSC9, EZR, FABP5, FANCL, FAR2, FARSA, FAU, FBXO5, FDFT1, FDPS, FEN1, FH, FOLR1, FRAT2, FTH1, FTL, FUT4, FYN, GAB2, GABARAP, GABARAPL2, GALNT1, GALNT11, GALNT2, GALNT7, GAPDH, GART, GBE1, GCLC, GGA1, GGCT, GGH, GGPS1, GIT2, GJA1, GLA, GLB1, GLG1, GLO1, GLS, GLUD1, GLUL, GMPR2, GMPS, GNA15, GNAI3, GNAQ, GNAS, GNB1, GNB2, GNG10, GNG5, GNPAT, GNPTAB, GNS, GOSR1, GOT2, GPI, GPX1, GPX4, GRB2, GRHPR, GSK3A, GSN, GSS, GSTK1, GSTO1, GSTP1, GTF2A2, GTF2E1, GTF2H1, GTF2H3, GTF2H5, GTF2IRD1, GTSE1, GUK1, GUSB, GYPC, H2AX, H2AZ1, H2AZ2, H2BC12, HADHA, HADHB, HARS1, HARS2, HCLS1, HDAC1, HDAC2, HDC, HERC1, HERC2, HERPUD1, HEXA, HGF, HIBCH, HIF1A, HK2, HLA-A, HLA-B, HLA-C, HLA-E, HLA-G, HMBS, HMGB1, HMGCR, HMMR, HNRNPA1, HNRNPA3, HNRNPC, HNRNPK, HNRNPM, HNRNPU, HPRT1, HS2ST1, HSD17B10, HSD17B12, HSD17B4, HSD17B7, HSP90AA1, HSP90AB1, HSP90B1, HSPA1A, HSPA4, HSPA5, HSPA8, HSPA9, HSPB1, HSPD1, HSPH1, HTRA2, HUWE1, HYOU1, IARS1, IARS2, ICAM3, IDE, IDH1, IDH2, IDH3B, IDH3G, IFITM1, IFNGR1, IFT57, IGF2R, IKBKB, IL17RA, ILK, IMPA1, IMPDH1, IMPDH2, INPP5A, INPP5B, INPP5D, IQGAP1, IQGAP2, IRAK1, IRAK3, IRS2, ITGA4, ITGAE, ITGB1, ITPA, ITPK1, ITPR2, JAG1, JAK1, JUN, JUND, KARS1, KDELR2, KDSR, KEAP1, KIDINS220, KLHL9, KMT5B, KRAS, KRT18, KYAT3, LAMC1, LAMP1, LAMP2, LAMTOR3, LAP3, LAPTM4A, LAPTM4B, LAPTM5, LARS1, LCMT1, LDHA, LDHB, LIAS, LIG1, LIPA, LMAN2, LSM1, LSM2, LSM3, LSM4, LSM5, LSM7, LTA4H, LYN, LYPLA1, LYZ, M6PR, MACROH2A1, MAD2L1, MAGED1, MAML1, MAN2A2, MAN2B1, MAP2K3, MAP3K4, MAP3K7, MAPK14, MAPK9, MAPKAPK3, MARCKSL1, MAT2A, MAT2B, MAX, MBD4, MBTPS1, MCCC2, MCM2, MCM3, MCM4, MCM5, MCM6, MCM7, MDH1, MDH2, ME1, ME2, MGAT2, MGRN1, MGST3, MICB, MIF, MKNK1, MKNK2, MLH1, MMP9, MMUT, MPHOSPH6, MPO, MRC2, MRPL13, MSH2, MSH6, MSN, MTHFD1, MTHFD2, MTMR1, MTMR2, MTR, MTREX, MVK, MYC, MYD88, MYH9, MYL12A, MYL12B, MYL6, MYL6B, NADK, NAE1, NAMPT, NANS, NARS1, NARS2, NBN, NCBP2, NCF4, NCK1, NCK2, NCOA4, NCOR2, NDUFA1, NDUFA2, NDUFA3, NDUFA5, NDUFA6, NDUFA7, NDUFA8, NDUFA9, NDUFAB1, NDUFB1, NDUFB2, NDUFB3, NDUFB4, NDUFB5, NDUFB6, NDUFB7, NDUFB8, NDUFC1, NDUFC2, NDUFS1, NDUFS2, NDUFS3, NDUFS4, NDUFS5, NDUFS6, NDUFS7, NDUFS8, NDUFV1, NDUFV2, NEIL3, NFE2L2, NFKBIA, NGLY1, NIT2, NLRX1, NME1, NME4, NPC2, NPLOC4, NR3C1, NSD2, NSF, NSFL1C, NT5C2, NUCLEOLIN, NUDT9, ODC1, ORC3, ORC4, ORC5, ORC6, OS9, OXA1L, P4HB, PAFAH1B1, PAICS, PAK2, PANK2, PAPOLA, PAPSS1, PARK7, PARN, PARP1, PARP4, PCBP1, PCNA, PDCD6IP, PDE4A, PDE4C, PDE6D, PDHA1, PDHB, PDIA4, PDIA6, PDPK1, PDSS1, PER2, PEX3, PFAS, PFKFB3, PFKP, PFN1, PGAM1, PGD, PGF, PGK1, PGLS, PGM1, PGS1, PHGDH, PHKA2, PHKB, PIAS1, PIGF, PIGG, PIGK, PIGP, PIK3CB, PIK3CD, PIKFYVE, PIN1, PLCG2, POLA1, POLB, POLD2, POLE, POLE2, POLE3, POLR1C, POLR1D, POLR2B, POLR2C, POLR2E, POLR2F, POLR2G, POLR2H, POLR2I, POLR2J, POLR2K, POLR2L, POLR3B, POMP, PPA1, PPA2, PPAT, PPID, PPIF, PPIH, PPM1B, PPP1CA, PPP1CB, PPP1CC, PPP1R12A, PPP2CA, PPP2CB, PPP2R1B, PPP2R2A, PPP2R5C, PPP2R5E, PPP3CA, PPP3CB, PPT1, PQBP1, PRCP, PRDM4, PRDX1, PRDX6, PRF1, PRG2, PRIM1, PRKACB, PRKAR1A, PRKAR2A, PRKCA, PRKCB, PRKCSH, PRKDC, PRNP, PRPF19, PRPF3, PRPF31, PRPF38B, PRPF4, PRPF40A, PRPF6, PRPF8, PRPS1, PRPS2, PSAP, PSMA1, PSMA2, PSMA3, PSMA4, PSMA5, PSMA6, PSMA7, PSMB1, PSMB2, PSMB3, PSMB4, PSMB5, PSMB6, PSMB7, PSMB8, PSMC1, PSMC2, PSMC3, PSMC5, PSMC6, PSMD1, PSMD11, PSMD12, PSMD13, PSMD14, PSMD2, PSMD4, PSMD6, PSMD7, PSMD8, PSME1, PSME2, PSME4, PSMF1, PSPH, PTCH1, PTDSS1, PTEN, PTGER4, PTPN11, PTPN6, PTPN7, PTPRC, PTPRN2, PTS, PTTG1, PUF60, PYCARD, PYGL, QDPR, RAB11A, RAB11FIP2, RAB13, RAB22A, RAB4A, RAB5A, RAB7A, RAB8A, RAC1, RAC2, RAD21, RAD23A, RAD23B, RAD51C, RAF1, RALA, RALB, RALBP1, RARS1, RASA1, RASGRP2, RB1, RBL2, RBM22, RBM25, RBM8A, RBMX, RBPJ, RBX1, RCHY1, RCOR1, RDH11, RDX, RET, RFC1, RFC2, RFC3, RFC4, RFC5, RFK, RFX5, RHEB, RHOA, RHOG, RHOQ, RNASEH1, RNASEH2A, RNASEH2B, RNF5, RNF7, RO60, ROCK1, ROCK2, RPA1, RPA2, RPA3, RPIA, RPL10, RPL10A, RPL11, RPL12, RPL13, RPL13A, RPL14, RPL15, RPL17, RPL18, RPL19, RPL21, RPL22, RPL23, RPL23A, RPL24, RPL26, RPL26L1, RPL27, RPL27A, RPL28, RPL29, RPL3, RPL30, RPL31, RPL32, RPL34, RPL35, RPL35A, RPL36, RPL36A, RPL36AL, RPL37, RPL37A, RPL38, RPL39, RPL4, RPL41, RPL5, RPL6, RPL7, RPL7A, RPL8, RPL9, RPLP0, RPLP1, RPLP2, RPN1, RPN2, RPS10, RPS11, RPS12, RPS13, RPS15, RPS15A, RPS16, RPS17, RPS18, RPS19, RPS2, RPS20, RPS21, RPS23, RPS24, RPS25, RPS26, RPS27, RPS27A, RPS27L, RPS28, RPS29, RPS3, RPS3A, RPS4X, RPS5, RPS6, RPS6KA1, RPS7, RPS8, RPS9, RPSA, RRM1, RRM2, RSL24D1, RUFY1, RUNX1, RUVBL1, SAE1, SAR1A, SART1, SAT1, SCD, SCP2, SDHA, SDHB, SDHD, SEC11A, SEC13, SEC23B, SEC24B, SEC24C, SEC31A, SEC61A1, SEC61B, SEC61G, SEC62, SEC63, SEL1L, SEMA4C, SEPHS1, SEPHS2, SERPINB1, SETD1B, SETD2, SF3A1, SF3A3, SF3B1, SF3B2, SF3B3, SF3B4, SF3B5, SH2B3, SH3GLB1, SHC1, SHMT2, SIAH1, SKIC3, SKIC8, SKP1, SKP2, SLC11A2, SLC25A5, SLC25A6, SLC27A2, SLC2A1, SLC38A2, SLC3A2, SLC9A6, SLK, SMAD2, SMC1A, SMC3, SMNDC1, SMS, SNAP23, SNRNP200, SNRNP27, SNRNP40, SNRNP70, SNRPA, SNRPA1, SNRPB, SNRPB2, SNRPC, SNRPD1, SNRPD2, SNRPD3, SNRPE, SNRPF, SNRPG, SNU13, SNW1, SOD1, SORD, SPCS1, SPCS3, SPHK2, SPRED2, SPRY2, SPTLC1, SRM, SRP14, SRP19, SRP72, SRPRA, SRPRB, SSB, SSBP1, SSR1, SSR2, SSR4, ST6GAL1, STAG1, STAG2, STAT1, STAT3, STAT5A, STAT5B, STAT6, STIP1, STMN1, STRADA, STUB1, STX16, STX6, SUCLA2, SUCLG1, SUCLG2, SYF2, TAF10, TAF11, TAF12, TAF4, TAF5, TAF6, TAF7, TAF9, TALDO1, TAOK3, TARS1, TBL1X, TBP, TBPL1, TCERG1, TCIRG1, TDG, TFAM, TFDP1, TFG, TFRC, THOC2, TJAP1, TKT, TNFAIP3, TNFRSF1A, TPI1, TPP1, TPR, TRA2A, TRA2B, TRAF3, TRAM1, TRIM37, TRIP12, TRIP6, TRMT11, TSG101, TSPO, TTK, TUBA1A, TUBA1B, TUBA1C, TUBA3D, TUBA4A, TUBB, TUBB3, TUBB4B, TUBB6, TXNDC5, TXNL4A, TXNRD1, TYK2, TYMS, U2AF1, U2AF2, U2SURP, UAP1, UBA1, UBA2, UBA3, UBA52, UBB, UBC, UBE2A, UBE2B, UBE2D2, UBE2D3, UBE2E1, UBE2E3, UBE2G1, UBE2G2, UBE2I, UBE2J1, UBE2K, UBE2L3, UBE2M, UBE2N, UBE2Q1, UBE2S, UBE3A, UBE3C, UBE4A, UBQLN2, UCK2, UCKL1, UFD1, UGDH, UGP2, UMPS, UNG, UQCRB, UQCRC1, UQCRC2, UQCRFS1, UQCRH, UQCRQ, USP39, UXS1, VAMP1, VAMP3, VAMP7, VAMP8, VAPA, VCL, VCP, VDAC1, VDAC2, VDAC3, VEGFA, VPS4A, VPS4B, VTI1B, WARS1, WAS, WBP11, WEE1, XBP1, XRCC5, XRCC6, XYLT1, YARS1, YBX3, YES1, YWHAB, YWHAE, YWHAQ, YWHAZ, ZNF274
